Paper: PMC4420616
Gene lists read by software from the paper's tables and supplementary files (Rummagene). Names were converted to human gene symbols, whatever the organism studied; row order is not kept.

Column: jcmm0019-1151.pdf-3-Table_2_Primer_sequences_used_in_the_study
Genes (9): TIMP2, MMP1, MMP19, B2M, TIMP1, TIMP3, TLR4, MMP10, HMBS
